Paper: PMC11136824
Source: Rummagene, which extracts columns of genes from supplementary tables. Genes are given as human symbols even where the study used another organism, and not in the table's order.

Column: 11325_2023_Article_2929.nxml-Table_1-Name_mouse
Genes (5): PER2, TIMELESS, PER3, NFIL3, FBXL3

Column: 11325_2023_2929_MOESM2_ESM.xlsx-Sheet1-Supplementary_Table_2_The_24_circadian_rhythm-related_genes
Genes (23): NPAS2, PER3, PER1, RORB, CLOCK, HLF, NR1D1, FBXL3, RORC, CSNK1D, BHLHE41, DBP, BMAL1, BMAL2, PER2, TIMELESS, CRY1, NR1D2, CRY2, RORA, CSNK1E, NFIL3, BHLHE40
